Source: Rummagene, which extracts columns of genes from supplementary tables. Genes are given as human symbols even where the study used another organism, and not in the table's order.

Genes (6): ALK, BRAF, EGFR, KIT, KRAS, NRAS
Column: jclinpath-2014-202404.nxml--Genes
Caption: is defined by the availability of drugs for which actionable mutations have been identified (**table 1**)  Examples of actionable genes for solid tumoursEGFRALKBRAFKITKRASNRASERBB2 (HER2)BRCA1/2

Paper: PMC4215286
